Source: Rummagene, which extracts columns of genes from supplementary tables. Genes are given as human symbols even where the study used another organism, and not in the table's order.

Genes (8): E2F7, E2F4, E2F8, E2F1, E2F3, E2F6, E2F5, E2F2
Column: BMRI2020-6281635.nxml--Unnamed_0
Caption: was overexpressed in anaplastic oligodendroglioma versus normal tissues with a fold change of 2.425 (**Table 1**)  The significant changes of the E2F expression in transcription level between different types of brain and CNS cancer and normal brain and CNS tissues (Oncomine database)E2F1E2F2E2F3E2F4E2F5Anaplastic astrocytomaOligodendrogliomaGlioblastomaE2F6E2F7Anaplastic oligodendrogliomaE2F8

Paper: PMC7755476
